Paper: PMC7409538 (part 1 of 2)
Source: Rummagene, which extracts columns of genes from supplementary tables. Genes are given as human symbols even where the study used another organism, and not in the table's order.

Column: LSA-2020-00762_Supplemental_Data_3.xlsx-siDDX5_TSS-Gene
Genes (225): AAR2, ACTN4, ADAMTS2, ADGRB1, AFMID, AGO2, ALDH1B1, ANKRD54, ANP32A, ARAP3, ARHGEF19, ARHGEF2, ARIH1, ARL5B, ARL9, ASPNAT, ASS1, AURKAIP1, AXIN1, BANP, BCL2L11, BRD3, BSG, C11orf24, C2CD4C, CALB2, CBFB, CCDC124, CCDC6, CCNB1IP1, CD44, CDC42EP2, CDC45, CENPB, CERCAM, CHRNA4, CNN1, CNN2, COLGALT1, CSNK1D, CSNK1E, CSRP1, CWC25, CYBC1, CYS1, DAPK3, DDAH1, DENND2A, DOCK1, EEF1A2, EGR1, EGR3, EIF4A3, ENDOG, ENSA, ERVH48-1, ETV3, FASTK, FBRSL1, FERMT3, FGF17, FIS1, FNDC3B, FOS, FOXP4, GLI2, GLIPR2, GPR61, GPS1, GRAMD4, GRIFIN, GRK2, H2AZ2, HS6ST1, HTRA1, INF2, INPP5E, ITPRID2, ITPRIP, JUNB, KANSL2, KCNG1, KCNK5, KCTD5, KIF1A, KIF21B, KIF2C, KLHL17, KMT5B, LANCL2, LFNG, LGALS3BP, LRRC3, LTBP2, MAFF, MAPK9, MAPRE1, MCM10, MEF2D, MEIS3, MICAL2, MIGA2, MRC2, MRPS5, MSH4, MSI1, MTA2, MTCL2, MTSS1, MYO1G, NAPG, NCBP3, NCS1, NFATC1, NFKBID, NKX2-5, NOL4L, NOP58, NR4A1, NSMF, NTMT1, NUP210, OSMR, PAPPA, PDE8A, PEDS1-UBE2V1, PER2, PGS1, PHIP, PIF1, PIK3C2A, PLEKHG3, PLK1, PLXNA1, PNO1, PNPLA3, POLE, POU3F1, PPP4R3A, PPP5C, PRNP, PRR5L, PSMA7, PTPRF, PTTG1IP, PWP2, PWWP2B, QPCTL, RALY, RAP1B, RASGEF1C, RB1CC1, RFX7, RHOB, RIMS4, RMDN3, RNPEPL1, ROGDI, RPLP1, SACK1D, SCARF2, SDK2, SERPINE1, SETD1B, SGTA, SH2D3A, SIK1, SIM2, SIRAL2, SIRPA, SIX4, SKI, SKIL, SLBP, SLC12A7, SLC29A1, SLC38A7, SLC4A11, SLC66A2, SLC7A6, SMOX, SNX11, SPACA6, SPAG4, SRC, SRF, SRRM1, SSR2, STEAP3, STIL, STK11, SUB1, SYNJ2, TAF1B, TAF5L, TCF3, TENT4A, TERF2, TGFBR1, TGM2, THOP1, TMEM145, TNIP1, TOR1B, TRAF2, TRIM17, TRIO, TSKU, TSPYL5, TTLL12, TXLNA, UBALD1, UBAP1, UPF1, UTP3, WNT6, YJU2B, YWHAG, ZNF12, ZNF256, ZNF469, ZNF667, ZNF696, ZSWIM4, ZXDC

Column: LSA-2020-00762_Supplemental_Data_3.xlsx-siDDX5_TSS-Ensembl
Genes (222): AAR2, ACTN4, ADAMTS2, ADGRB1, AFMID, AGO2, ALDH1B1, ANKRD54, ANP32A, ARAP3, ARHGEF19, ARHGEF2, ARIH1, ARL5B, ARL9, ASPNAT, ASS1, AURKAIP1, AXIN1, BANP, BCL2L11, BRD3, BSG, C11orf24, C2CD4C, CALB2, CBFB, CCDC124, CCDC6, CCNB1IP1, CD44, CDC42EP2, CDC45, CENPB, CERCAM, CHRNA4, CNN1, CNN2, COLGALT1, CSNK1D, CSNK1E, CSRP1, CYBC1, CYS1, DAPK3, DDAH1, DENND2A, DOCK1, EEF1A2, EGR1, EGR3, EIF4A3, ENDOG, ENSA, ERVH48-1, ETV3, FASTK, FBRSL1, FERMT3, FGF17, FIS1, FNDC3B, FOS, FOXP4, GLI2, GLIPR2, GPR61, GPS1, GRAMD4, GRK2, H2AZ2, HS6ST1, HTRA1, INF2, INPP5E, ITPRID2, ITPRIP, JUNB, KANSL2, KCNG1, KCNK5, KCTD5, KIF1A, KIF21B, KIF2C, KLHL17, KMT5B, LANCL2, LFNG, LGALS3BP, LTBP2, MAFF, MAPK9, MAPRE1, MCM10, MEF2D, MEIS3, MICAL2, MIGA2, MRC2, MRPS5, MSH4, MSI1, MTA2, MTCL2, MTSS1, MYO1G, NAPG, NCBP3, NCS1, NFATC1, NFKBID, NKX2-5, NOL4L, NOP58, NR4A1, NSMF, NTMT1, NUP210, OSMR, PAPPA, PDE8A, PEDS1-UBE2V1, PER2, PGS1, PHIP, PIF1, PIK3C2A, PLEKHG3, PLK1, PLXNA1, PNO1, PNPLA3, POLE, POU3F1, PPP4R3A, PPP5C, PRNP, PRR5L, PSMA7, PTPRF, PTTG1IP, PWP2, PWWP2B, QPCTL, RALY, RAP1B, RASGEF1C, RB1CC1, RFX7, RHOB, RIMS4, RMDN3, RNPEPL1, ROGDI, RPLP1, SACK1D, SCARF2, SDK2, SERPINE1, SETD1B, SGTA, SH2D3A, SIK1, SIM2, SIRAL2, SIRPA, SIX4, SKI, SKIL, SLBP, SLC12A7, SLC29A1, SLC38A7, SLC4A11, SLC66A2, SLC7A6, SMOX, SNX11, SPACA6, SPAG4, SRC, SRF, SRRM1, SSR2, STEAP3, STIL, STK11, SUB1, SYNJ2, TAF1B, TAF5L, TCF3, TENT4A, TERF2, TGFBR1, TGM2, THOP1, TMEM145, TNIP1, TOR1B, TRAF2, TRIM17, TRIO, TSKU, TSPYL5, TTLL12, TXLNA, UBALD1, UBAP1, UPF1, UTP3, WNT6, YJU2B, YWHAG, ZNF12, ZNF256, ZNF469, ZNF667, ZNF696, ZSWIM4, ZXDC

Column: LSA-2020-00762_Supplemental_Data_3.xlsx-siDDX5_TSS-Neighbor
Genes (146): ACOXL, ANKRD13D, ANKRD17, ANXA6, AP1S1, APCDD1, AQP12A, ARHGEF19, ARMS2, ASB6, ATP9B, BRD3OS, C11orf24, C16orf96, CANT1, CARD14, CBARP, CCIN, CCNT1, CDC25B, CDC42EP4, CHCHD6, CLDN15, CMPK1, CNN2, CNOT1, COL15A1, CPNE1, DLGAP4, DMTN, DNAAF10, DNAH5, DNMT3B, DOLPP1, DPF2, DUS1L, EIF3L, ELOF1, EML3, ENAM, EPB41L1, FAM53A, FCHSD1, FZD8, GATD3, GDF1, GNAI3, GOLPH3L, GSPT1, HCN2, HIF3A, HMCN2, HPD, HSP90AB1, IGFBPL1, ISCA2, ITGB1, ITGB2, ITPA, ITPR1, ITPRIPL2, KCNG2, KCNK15, KCNN1, KDM4A, KLHL22, KMT5B, KPNA6, LFNG, LRP5, LRRC27, LRRC3, MAL, MANBAL, MCRIP2, METRNL, MICAL2, MNAT1, MORN1, MRI1, MRPL21, MRPL28, MUC8, NCBP3, NCMAP, NDUFB9, NDUFV1, NDUFV3, NPM2, NR4A1, NSUN6, PCNX1, PDIA2, PEDS1, PLA2G15, PLA2G1B, PLEKHN1, PLEKHO2, PMPCA, PNPLA7, POLN, PPP1R16B, PRMT2IP, PRMT5, PRND, PRR19, PTK2, PTK7, RABGGTB, RAD51, RICTOR, RPS13, RPS15A, RXFP4, SAMM50, SAPCD2, SAYSD1, SEC16A, SKAP1, SLC16A3, SLC28A1, SLC8A2, SMC1B, SNRPD2, SPOUT1, SPTB, SRP72, SS18L1, STIP1, TEX9, THOP1, TMEM184B, TMEM212, TMUB1, TOR1A, TRAPPC10, TRIP10, TSPO, UBQLN4, UFD1, URB2, UROC1, WDR1, ZFPM1, ZNF354C, ZNF554

Column: LSA-2020-00762_Supplemental_Data_3.xlsx-siXRN2_TSS-Gene
Genes (269): AAR2, ABHD16B, ADAMTS2, ADAMTS6, ADO, APLP2, ARHGEF2, ARL4C, ARMC1, ARSI, ASAP1, ATP2B1, AVL9, BBX, BEND7, BEST4, BLOC1S3, BMP4, BMP8A, BRD3, BRF2, C19orf12, C2CD4C, C2CD5, CACTIN, CD46, CD59, CDC42EP2, CDC42EP4, CDH4, CENPA, CEP55, CEP85L, CETP, CLDN19, CLIC3, CLUH, CNNM3, CNOT9, COL13A1, COL5A1, COX5A, CRACR2A, CRAT, CSNK1A1, CSNK1E, CTU1, CYCS, CYP24A1, DHRS7B, DNAJB6, DNPH1, DRC1, DRG2, DYRK2, EEF1A2, EIF3G, EIF4ENIF1, ELAPOR2, ELOA, EMX1, ENSA, ERVH48-1, ETV5, FAM229A, FBLN1, FBXL5, FBXL7, FBXO21, FBXW5, FES, FGFR3, FIGN, FLT3LG, G3BP1, GAB1, GIGYF2, GLCCI1, GOLM2, GRID1, GRID2IP, GRK3, GSTO2, H2BC11, H2BC15, H4C16, H4C4, H4C8, H4C9, HEY1, HIRA, HNRNPC, HNRNPUL2, HOXA10, HPCA, HPCAL1, HPS6, IMMT, INPP5E, IP6K1, ITGB4, IZUMO4, KANSL2, KCTD2, KCTD5, KDM4A, KIF11, KLHL12, LEPROT, LETM1, LETMD1, LRP3, LRRC47, LTBP2, LTO1, LYL1, MAEA, MAN1A2, MAN1B1, MAPK1, MAPKAP1, MARCHF2, MED6, MEF2D, MEN1, MESP1, MICAL2, MIDEAS, MOK, MPHOSPH9, MRC2, MSH4, MTCL2, MTG2, NAA50, NADK, NDUFAF1, NIPSNAP2, NKX2-5, NMT2, NOL10, NOP58, NPAS1, NPAS2, NR2C2AP, NSMCE4A, NSMF, NSUN4, NT5DC2, NT5DC3, OBSL1, OGDHL, OSMR, OTUD1, PDE5A, PDE8A, PDZD9, PERM1, PGAM1, PHC2, PHF2, PHLDB3, PHLPP1, PHRF1, PIGZ, PITPNB, PITPNC1, PLAUR, PLEKHA7, PLEKHF1, PLPP4, PMEPA1, PNPLA7, POLQ, PRPF6, PRTG, PSMA5, PSTPIP1, PTBP2, PTTG1IP, PWWP2B, RAB11FIP4, RAC2, RACGAP1, RAPGEF1, RBPMS2, RIMS4, RLF, RPLP1, RPP14, RPP25L, RRM1, RTL10, SACK1E, SCMH1, SDK2, SH2D3A, SHFL, SHROOM1, SIGMAR1, SIX4, SLBP, SLC12A7, SLC16A4, SLC27A4, SLC38A10, SLC39A14, SLC46A2, SLC66A2, SLC66A3, SLC71A2, SLFN5, SMG9, SNAPC1, SNX6, SPIB, SPRED3, SRL, STEAP3, STK11, TACC3, TAF4, TAPBPL, TARBP1, TBC1D23, TBC1D9B, TBX3, TEF, TENM4, TGM2, TICRR, TMEM101, TMEM160, TMEM209, TOP2A, TOP3B, TP53I13, TPM4, TPRKB, TRAP1, TTC9C, TTF1, TUBGCP3, UBA52, UBA7, UBAC1, UQCC2, VOPP1, WIPI2, WT1, WWC3, XPO6, YTHDF2, ZC3H8, ZC3HAV1L, ZFP62, ZNF135, ZNF283, ZNF319, ZNF469, ZNF518B, ZNF532, ZNF619, ZNF622, ZNF696, ZNF70, ZNF839, ZNRF2, ZSCAN2

Column: LSA-2020-00762_Supplemental_Data_3.xlsx-siXRN2_TSS-Ensembl
Genes (268): AAR2, ABHD16B, ADAMTS2, ADAMTS6, ADO, APLP2, ARHGEF2, ARL4C, ARMC1, ARSI, ASAP1, ATP2B1, AVL9, BBX, BEND7, BEST4, BLOC1S3, BMP4, BMP8A, BRD3, BRF2, C19orf12, C2CD4C, C2CD5, CACTIN, CD46, CD59, CDC42EP2, CDC42EP4, CDH4, CENPA, CEP55, CEP85L, CETP, CLDN19, CLIC3, CLUH, CNNM3, CNOT9, COL13A1, COL5A1, COX5A, CRACR2A, CRAT, CSNK1A1, CSNK1E, CTU1, CYCS, CYP24A1, DHRS7B, DNAJB6, DNPH1, DRC1, DRG2, DYRK2, EEF1A2, EIF3G, EIF4ENIF1, ELAPOR2, ELOA, EMX1, ENSA, ERVH48-1, ETV5, FAM229A, FBLN1, FBXL5, FBXL7, FBXO21, FBXW5, FES, FGFR3, FIGN, FLT3LG, G3BP1, GAB1, GIGYF2, GLCCI1, GOLM2, GRID1, GRID2IP, GRK3, GSTO2, H2BC11, H2BC15, H4C16, H4C8, HEY1, HIRA, HNRNPC, HNRNPUL2, HOXA10, HPCA, HPCAL1, HPS6, IMMT, INPP5E, IP6K1, ITGB4, IZUMO4, KANSL2, KCTD2, KCTD5, KDM4A, KIF11, KLHL12, LEPROT, LETM1, LETMD1, LRP3, LRRC47, LTBP2, LTO1, LYL1, MAEA, MAN1A2, MAN1B1, MAPK1, MAPKAP1, MARCHF2, MED6, MEF2D, MEN1, MESP1, MICAL2, MIDEAS, MOK, MPHOSPH9, MRC2, MSH4, MTCL2, MTG2, NAA50, NADK, NDUFAF1, NIPSNAP2, NKX2-5, NMT2, NOL10, NOP58, NPAS1, NPAS2, NR2C2AP, NSMCE4A, NSMF, NSUN4, NT5DC2, NT5DC3, OBSL1, OGDHL, OSMR, OTUD1, PDE5A, PDE8A, PDZD9, PERM1, PGAM1, PHC2, PHF2, PHLDB3, PHLPP1, PHRF1, PIGZ, PITPNB, PITPNC1, PLAUR, PLEKHA7, PLEKHF1, PLPP4, PMEPA1, PNPLA7, POLQ, PRPF6, PRTG, PSMA5, PSTPIP1, PTBP2, PTTG1IP, PWWP2B, PWWP3A, RAB11FIP4, RAC2, RACGAP1, RAPGEF1, RBPMS2, RIMS4, RLF, RPLP1, RPP14, RPP25L, RRM1, RTL10, SACK1E, SCMH1, SDK2, SH2D3A, SHFL, SHROOM1, SIGMAR1, SIX4, SLBP, SLC12A7, SLC16A4, SLC27A4, SLC38A10, SLC39A14, SLC46A2, SLC66A2, SLC66A3, SLC71A2, SLFN5, SMG9, SNAPC1, SNX6, SPIB, SPRED3, SRL, STEAP3, STK11, TACC3, TAF4, TAPBPL, TARBP1, TBC1D23, TBC1D9B, TBX3, TEF, TENM4, TGM2, TICRR, TMEM101, TMEM160, TMEM209, TOP2A, TOP3B, TP53I13, TPM4, TPRKB, TRAP1, TTC9C, TTF1, TUBGCP3, UBA52, UBA7, UBAC1, UQCC2, VOPP1, WIPI2, WT1, WWC3, XPO6, YTHDF2, ZC3H8, ZC3HAV1L, ZFP62, ZNF135, ZNF283, ZNF319, ZNF469, ZNF518B, ZNF532, ZNF619, ZNF622, ZNF696, ZNF70, ZNF839, ZNRF2, ZSCAN2

Column: LSA-2020-00762_Supplemental_Data_3.xlsx-siXRN2_TSS-Neighbor
Genes (198): ABHD15, ADCY5, ADGRA2, ANGPTL6, AP3D1, AQP6, ARID3C, ARMH3, ATXN10, AZIN1, BCL7A, BRD3OS, C10orf53, C11orf58, C19orf12, C20orf204, C22orf39, C8G, CADM4, CAMK2A, CBARP, CCND1, CCNT1, CDC42, CDC42EP4, CDHR4, CEP192, CFAP77, CHAF1B, CHD2, CHMP6, CIMIP5, CPSF4L, CREBBP, CRLF1, CRLF3, CSRNP2, CUL9, DCTN3, DNMT1, DPF2, DPP7, DRG1, EPB41L1, FAM120A, FAM219B, FAM53A, FAM53B, FBLN7, FBXO3, FGFR3, FOXD1, FOXK2, GALK1, GLRA1, GNB1, GNB1L, GRM3, GSG1L, GSK3A, H2AC15, H2BC12, H4C4, HAPSTR1, HNRNPR, HPCAL1, HRH3, INHA, IRF7, IRGC, IRS1, ISCA2, ITPR3, ITPRIP, KCNG2, KCNK15, KIF7, KLK14, LANCL2, LEPR, LETM1, LIMS1, LRP3, LRRC27, LSM5, LYPD3, LYPD5, LYPLA1, MACF1, MAN2A2, MAP4K2, MAPK9, MCL1, MCRIP2, MCUB, MED26, MED6, MMP25, MNAT1, MOK, MPHOSPH8, MRPL21, MTFR1, MYBPC2, MYO15A, MYO18B, NAGS, NDUFV1, NDUFV3, NF1, NFIX, NIT2, NLRC5, NPAS1, NSMF, NUCKS1, NUSAP1, OPRD1, PAXX, PDGFA, PDP1, PFDN4, PITPNM2, PLEKHF1, PLEKHN1, PMPCA, PNPLA7, POLD1, PPM1F, PRMT8, PSMD12, PSPH, PTCD3, PTPN1, RAB11B, RABGGTB, RABIF, RETREG1, RFXANK, RICTOR, RNF130, RPL11, RPP38, SAMD8, SAPCD2, SEC16A, SELENOI, SERHL2, SFXN5, SLC28A1, SLC35F6, SLFNL1, SMIM1, SNORC, SPACA7, SPMIP4, SPPL2B, ST14, STAB1, STIM1, STK11, STX4, STXBP5L, SULT2B1, SUMO3, SYPL2, TACC2, TLK2, TMCO2, TMEM11, TMEM160, TMEM54, TOMM20, TRABD, TRIP10, TSSK3, UCK1, UQCRC2, URM1, USB1, UVSSA, VAMP1, WDR20, WDR89, YBX1, YPEL1, ZBED11, ZBP1, ZBTB3, ZC3HAV1, ZDHHC18, ZFPM1, ZNF200, ZNF354C, ZNF404, ZNF668, ZNF780B, ZSCAN1

Column: LSA-2020-00762_Supplemental_Data_3.xlsx-siPRMT5_TSS-Gene
Genes (629): ABHD8, ACTB, ACTN4, ACVR1B, ADAM11, ADGRB1, ADGRB2, ADGRG1, ADGRL1, ADRA2C, AKIRIN1, AKR1B1, AKT2, AKT3, ALDH4A1, AMER1, ANKLE2, ANKRD63, ANTXR2, APC2, ARHGEF16, ARHGEF2, ARVCF, ASAP1, ASB8, ASIC1, ASPH, ASPNAT, ATG2A, ATP1B3, ATP2A2, ATP2B4, ATP6V1D, AVL9, AVPI1, AXIN1, BAK1, BANP, BCL11A, BCL2L11, BCL3, BICD2, BIK, BRD1, BRD3, BRD4, BRSK2, BSG, C19orf12, C19orf81, C1orf159, C2CD4C, CABIN1, CACNA2D4, CACNB3, CACTIN, CADM1, CAMKK1, CARD14, CASKIN1, CATSPERG, CBARP, CBFB, CBX1, CBX4, CBX8, CCDC107, CCDC124, CCDC74A, CCNB1, CCND2, CCND3, CCNF, CCNT2, CD276, CD70, CD9, CDC14B, CDC27, CDC42EP4, CDCA4, CDCA8, CDH15, CDK5R2, CDKN1C, CDR2L, CELF5, CEP170B, CEP192, CERCAM, CERS5, CFAP46, CHD4, CHID1, CHRD, CHRNA4, CHST12, CIC, CIMIP7, CLASRP, CLDN19, CMTM7, CNN2, CNNM2, CNTFR, COL13A1, COL27A1, COL6A2, COLGALT1, COPG1, COPS7A, COX7A1, CPT1A, CREB3L3, CRY2, CSF1, CTSD, CTU1, CUEDC1, CUL3, CYCS, CYTH4, DCAF4, DCAF7, DDA1, DDAH1, DDX55, DELE1, DET1, DHODH, DHRS2, DHRS3, DIP2A, DNAJB6, DNAJC2, DNPH1, DOLPP1, DRC2, DRG2, DVL1, EDA2R, EEF1A2, EFNA2, EFNB3, EHD1, EHD4, EIF3K, ELK1, ELL, ENGASE, ENTPD8, EPHA2, EPHB4, EPN3, ERFE, ERVH48-1, ETV5, EVI5L, FAHD2B, FAM20A, FAM20C, FAM219A, FAM222A, FARSA, FASN, FASTK, FBRSL1, FBXL16, FBXO6, FCHO1, FCHSD1, FDFT1, FDXR, FGFR3, FGFR4, FICD, FKBP4, FOXO6, FRMD8, FSCN1, FZR1, GBGT1, GDF11, GDF15, GFAP, GIPR, GLE1, GLIPR2, GNE, GOLGB1, GOT1, GPAA1, GPR107, GPR132, GPR20, GPRC5C, GPS1, GRAMD4, GRID1, GRID2IP, GRK2, GRK5, GRN, GSK3A, GUCA1B, H2AC6, H2BC11, H2BC15, H4C11, H4C4, H4C8, H4C9, HAPSTR1, HDAC4, HES7, HIC2, HINFP, HIVEP2, HNRNPA3, HNRNPC, HPCAL1, HS1BP3, HS6ST1, HTRA3, ICAM2, ICMT, IGDCC4, IGFALS, IL2RB, IMPDH1, INF2, INPP5A, INPP5E, ISYNA1, ITGB4, ITPRIP, JAG2, JPH4, KAT6B, KATNB1, KBTBD11, KCNJ4, KCNK5, KDM1A, KDM3B, KDM4A, KDM4B, KDM5B, KDM6A, KDM6B, KEAP1, KIAA0513, KLC3, KLHL12, KLHL17, KMT2B, KMT2D, KMT5A, KMT5B, LAMC3, LANCL2, LAS1L, LGALS3BP, LHB, LMAN1, LMAN2L, LPCAT1, LRP10, LRP3, LRRC47, LSG1, LTBP4, MAEA, MAFA, MASP2, MATN2, MAU2, MCAT, MCF2L, MEF2D, MEGF6, MEIS3, MEN1, METRNL, MMP15, MMP17, MOB3A, MON1A, MPHOSPH9, MRPL14, MRPS21, MRPS5, MSN, MTA2, MTCL2, MTMR14, MTMR4, MXD4, MYCL, MYO15B, MYPOP, NAA40, NAA50, NACC2, NAT10, NAT16, NCBP3, NCLN, NCS1, NDUFS6, NDUFV2, NEIL3, NELFB, NELL1, NEURL1, NEURL1B, NFIC, NFRKB, NIBAN2, NID2, NINJ1, NKX2-5, NNMT, NOL12, NOL9, NOTUM, NOVA2, NPTN, NRXN2, NSMF, NSUN4, NT5DC2, NT5DC4, NTM, NTMT1, NTNG2, NUFIP2, NUP85, NYAP1, NYNRIN, OAF, OLFM2, ONECUT3, OSBPL2, OSBPL5, OSMR, OTUB2, OTUD1, PALM, PANK4, PANX2, PATZ1, PDE8A, PDK1, PDXK, PEDS1, PEDS1-UBE2V1, PEPD, PERM1, PGAP6, PGF, PHC2, PHF21A, PHF21B, PHF23, PHLDB3, PHOSPHO1, PHRF1, PIF1, PIGZ, PIM3, PITPNA, PITPNC1, PITPNM1, PKD1L3, PKM, PLAT, PLCB3, PLCH2, PLEKHA7, PLEKHF1, PLEKHH3, PLEKHO2, PLIN4, PLXNB2, PMS2, PNKD, PNPLA3, PNPLA7, PNPT1, PNRC1, POLR2A, POLR2E, POLR3A, POTEF, PPARGC1B, PPIL2, PPP1R1B, PPP1R37, PPP3R1, PPP4R3A, PREB, PRKCZ, PRKD2, PRPF19, PRSS23, PSAP, PSMC1, PSMD11, PTGER1, PTGR1, PTPRF, PTTG1IP, PWP2, PWWP2B, QSOX1, RAB11FIP3, RAB12, RAB22A, RAB3IL1, RAB40B, RAC2, RACGAP1, RALGDS, RANGAP1, RAPGEF3, RAPH1, RASD2, RB1CC1, RDX, REEP6, RELB, REX1BD, RHBDL3, RHOT2, RIN2, RLF, RNF213, RNF216, RNF223, RNF34, ROGDI, RORA, RPN1, RPS6KL1, RRM2B, RRP12, RTN4RL2, RUNDC3A, SACK1D, SACK1H, SAXO4, SBF1, SCARB1, SCYL1, SDHB, SECISBP2, SECISBP2L, SELENOO, SEMA3G, SEMA6B, SEPTIN3, SERPINE1, SERPINE3, SERTAD2, SETD1B, SH2D3A, SH3TC1, SHANK1, SHANK3, SHFL, SHKBP1, SIRAL2, SIX4, SKI, SLC12A7, SLC19A1, SLC1A3, SLC23A1, SLC25A39, SLC25A42, SLC27A4, SLC29A3, SLC2A4, SLC35E2B, SLC38A10, SLC43A1, SLC43A2, SLC4A3, SLC66A2, SLC8A2, SLC9A1, SMARCA4, SNAPC4, SNRNP200, SNTA1, SNX11, SOCS3, SP1, SP3, SPATA2L, SPATA31C1, SPATA31C2, SPC24, SPG7, SPRED2, SPTAN1, SRP9, SS18L1, STAT3, STIP1, STK11, SUCO, SUN1, SUPT5H, SYNGR1, SYNJ2, SYT12, TAF4, TALDO1, TARBP1, TBL1X, TCF20, TCF3, TCFL5, TCTN3, TEDC1, TEF, TENM4, TFRC, THOP1, TIGAR, TIMP2, TJAP1, TJP3, TLE3, TMEM160, TMEM229B, TMEM255B, TMEM39B, TMEM41A, TMEM9, TMIE, TMX2, TNIP1, TNRC18, TNRC6A, TNRC6B, TOB2, TOP1MT, TOP2A, TOR1B, TOX2, TP53I13, TPD52L2, TPPP, TPRA1, TRAF2, TRAIP, TRAP1, TRAPPC14, TRIM44, TRIM62, TRIT1, TSC1, TSKU, TSLIG3C, TSNARE1, TTC38, TTC7B, TTC9C, TTYH3, TUB, TUBG2, TUBGCP3, TXN2, TYK2, UBAC1, UBE2J2, UBE2O, UCP2, ULK1, UNC5B, UNC93B1, UPF1, UROS, USP16, USP7, UTP11, VANGL1, VAPA, VASP, VAX2, VWA5B2, WDR45B, WHAMM, WNT4, WNT6, WNT7B, WNT9A, WT1, YBX1, YWHAG, ZBED4, ZBTB34, ZBTB4, ZC3H3, ZC3H4, ZDHHC11B, ZDHHC7, ZFP90, ZFPM1, ZHX2, ZNF114, ZNF12, ZNF143, ZNF160, ZNF239, ZNF316, ZNF33B, ZNF35, ZNF467, ZNF641, ZNF696, ZNF70, ZNF780A, ZNF792, ZSCAN2, ZSCAN32

Column: LSA-2020-00762_Supplemental_Data_3.xlsx-siPRMT5_TSS-Ensembl
Genes (623): ABHD8, ACTB, ACTN4, ACVR1B, ADAM11, ADGRB1, ADGRB2, ADGRG1, ADGRL1, ADRA2C, AKIRIN1, AKR1B1, AKT2, AKT3, ALDH4A1, AMER1, ANKLE2, ANKRD63, ANTXR2, APC2, ARHGEF16, ARHGEF2, ARVCF, ASAP1, ASB8, ASIC1, ASPH, ASPNAT, ATG2A, ATP1B3, ATP2A2, ATP2B4, ATP6V1D, AVL9, AVPI1, AXIN1, BAK1, BANP, BCL11A, BCL2L11, BCL3, BICD2, BIK, BRD1, BRD3, BRD4, BRSK2, BSG, C19orf12, C19orf81, C1orf159, C2CD4C, CABIN1, CACNA2D4, CACNB3, CACTIN, CADM1, CAMKK1, CARD14, CASKIN1, CATSPERG, CBARP, CBFB, CBX1, CBX4, CBX8, CCDC107, CCDC124, CCDC74A, CCNB1, CCND2, CCND3, CCNF, CCNT2, CD276, CD70, CD9, CDC14B, CDC27, CDC42EP4, CDCA4, CDCA8, CDH15, CDK5R2, CDKN1C, CDR2L, CELF5, CEP170B, CEP192, CERCAM, CERS5, CFAP46, CHD4, CHID1, CHRD, CHRNA4, CHST12, CIC, CIMIP7, CLASRP, CLDN19, CMTM7, CNN2, CNNM2, CNTFR, COL13A1, COL27A1, COL6A2, COLGALT1, COPG1, COPS7A, COX7A1, CPT1A, CREB3L3, CRY2, CSF1, CTSD, CTU1, CUEDC1, CUL3, CYCS, CYTH4, DCAF4, DCAF7, DDA1, DDAH1, DDX55, DELE1, DET1, DHODH, DHRS2, DHRS3, DIP2A, DNAJB6, DNAJC2, DNPH1, DOLPP1, DRC2, DRG2, DVL1, EDA2R, EEF1A2, EFNA2, EFNB3, EHD1, EHD4, EIF3K, ELK1, ELL, ENGASE, ENTPD8, EPHA2, EPHB4, EPN3, ERFE, ERVH48-1, ETV5, EVI5L, FAHD2B, FAM20A, FAM20C, FAM219A, FAM222A, FARSA, FASN, FASTK, FBRSL1, FBXL16, FBXO6, FCHO1, FCHSD1, FDFT1, FDXR, FGFR3, FGFR4, FICD, FKBP4, FOXO6, FRMD8, FSCN1, FZR1, GBGT1, GDF11, GDF15, GFAP, GIPR, GLE1, GLIPR2, GNE, GOLGB1, GOT1, GPAA1, GPR107, GPR132, GPR20, GPRC5C, GPS1, GRAMD4, GRID1, GRID2IP, GRK2, GRK5, GRN, GSK3A, GUCA1B, H2AC6, H2BC11, H2BC15, H2BC4, H4C11, H4C8, HAPSTR1, HDAC4, HES7, HIC2, HINFP, HIVEP2, HNRNPA3, HNRNPC, HPCAL1, HS1BP3, HS6ST1, HTRA3, ICAM2, ICMT, IGDCC4, IGFALS, IL2RB, IMPDH1, INF2, INPP5A, INPP5E, ISYNA1, ITGB4, ITPRIP, JAG2, JPH4, KAT6B, KATNB1, KBTBD11, KCNJ4, KCNK5, KDM1A, KDM3B, KDM4A, KDM4B, KDM5B, KDM6A, KDM6B, KEAP1, KIAA0513, KLC3, KLHL12, KLHL17, KMT2B, KMT2D, KMT5A, KMT5B, LAMC3, LANCL2, LAS1L, LGALS3BP, LHB, LMAN1, LMAN2L, LPCAT1, LRP10, LRP3, LRRC47, LSG1, LTBP4, MAEA, MAFA, MASP2, MATN2, MAU2, MCAT, MCF2L, MEF2D, MEGF6, MEIS3, MEN1, METRNL, MMP15, MMP17, MOB3A, MON1A, MPHOSPH9, MRPL14, MRPS5, MSN, MTA2, MTCL2, MTMR14, MTMR4, MXD4, MYCL, MYO15B, MYPOP, NAA40, NAA50, NACC2, NAT10, NAT16, NCBP3, NCLN, NCS1, NDUFS6, NDUFV2, NEIL3, NELFB, NELL1, NEURL1, NEURL1B, NFIC, NFRKB, NIBAN2, NID2, NINJ1, NKX2-5, NNMT, NOL9, NOTUM, NOVA2, NPTN, NRXN2, NSMF, NSUN4, NT5DC2, NT5DC4, NTM, NTMT1, NTNG2, NUFIP2, NUP85, NYAP1, NYNRIN, OAF, OLFM2, ONECUT3, OSBPL2, OSBPL5, OSMR, OTUB2, OTUD1, PALM, PANK4, PANX2, PATZ1, PDE8A, PDK1, PDXK, PEDS1, PEDS1-UBE2V1, PEPD, PERM1, PGAP6, PGF, PHC2, PHF21A, PHF21B, PHF23, PHLDB3, PHOSPHO1, PHRF1, PIF1, PIGZ, PIM3, PITPNA, PITPNC1, PITPNM1, PKM, PLAT, PLCB3, PLCH2, PLEKHA7, PLEKHF1, PLEKHH3, PLEKHO2, PLIN4, PLXNB2, PNKD, PNPLA3, PNPLA7, PNPT1, PNRC1, POLR2A, POLR2E, POLR3A, POTEF, PPARGC1B, PPIL2, PPP1R1B, PPP1R37, PPP3R1, PPP4R3A, PREB, PRKCZ, PRKD2, PRPF19, PRSS23, PSAP, PSMC1, PSMD11, PTGER1, PTGR1, PTPRF, PTTG1IP, PWP2, PWWP2B, PWWP3A, QSOX1, RAB11FIP3, RAB12, RAB22A, RAB3IL1, RAB40B, RAC2, RACGAP1, RALGDS, RANGAP1, RAPGEF3, RAPH1, RASD2, RB1CC1, RDX, REEP6, RELB, REX1BD, RHBDL3, RHOT2, RIN2, RLF, RNF213, RNF216, RNF223, RNF34, ROGDI, RORA, RPN1, RPS6KL1, RRM2B, RRP12, RTN4RL2, RUNDC3A, SACK1D, SACK1H, SAXO4, SBF1, SCARB1, SCYL1, SDHB, SECISBP2, SECISBP2L, SELENOO, SEMA3G, SEMA6B, SEPTIN3, SERPINE1, SERPINE3, SERTAD2, SETD1B, SH2D3A, SH3TC1, SHANK1, SHANK3, SHFL, SHKBP1, SIRAL2, SIX4, SKI, SLC12A7, SLC19A1, SLC1A3, SLC23A1, SLC25A39, SLC25A42, SLC27A4, SLC29A3, SLC2A4, SLC38A10, SLC43A1, SLC43A2, SLC4A3, SLC66A2, SLC8A2, SLC9A1, SMARCA4, SNAPC4, SNRNP200, SNTA1, SNX11, SOCS3, SP1, SP3, SPATA2L, SPATA31C1, SPATA31C2, SPC24, SPG7, SPRED2, SPTAN1, SRP9, SS18L1, STAT3, STIP1, STK11, SUCO, SUN1, SUPT5H, SYNGR1, SYNJ2, SYT12, TAF4, TALDO1, TARBP1, TBL1X, TCF20, TCF3, TCFL5, TCTN3, TEDC1, TEF, TENM4, TFRC, THOP1, TIGAR, TIMP2, TJAP1, TJP3, TLE3, TMEM160, TMEM229B, TMEM255B, TMEM39B, TMEM41A, TMEM9, TMIE, TMX2, TNIP1, TNRC18, TNRC6A, TNRC6B, TOB2, TOP1MT, TOP2A, TOR1B, TOX2, TP53I13, TPD52L2, TPPP, TPRA1, TRAF2, TRAIP, TRAP1, TRAPPC14, TRIM44, TRIM62, TRIT1, TSC1, TSKU, TSLIG3C, TSNARE1, TTC38, TTC7B, TTC9C, TTYH3, TUB, TUBG2, TUBGCP3, TXN2, TYK2, UBAC1, UBE2J2, UBE2O, UCP2, ULK1, UNC5B, UNC93B1, UPF1, UROS, USP16, USP7, UTP11, VANGL1, VAPA, VASP, VAX2, VWA5B2, WDR45B, WHAMM, WNT4, WNT6, WNT7B, WNT9A, WT1, YBX1, YWHAG, ZBED4, ZBTB34, ZBTB4, ZC3H3, ZC3H4, ZDHHC11B, ZDHHC7, ZFP90, ZFPM1, ZHX2, ZNF114, ZNF12, ZNF143, ZNF160, ZNF239, ZNF316, ZNF35, ZNF467, ZNF641, ZNF696, ZNF70, ZNF780A, ZNF792, ZSCAN2, ZSCAN32

Column: LSA-2020-00762_Supplemental_Data_3.xlsx-siPRMT5_TSS-Neighbor
Genes (450): ABCG4, ABHD1, ABHD15, ABI2, ABI3, ABTB2, ACOXL, ACTB, ACTN4, ADGRG3, ADIPOR2, ADM2, ADSL, ADSS1, AIF1L, AIP, ALDH18A1, ALDH3B1, ALG12, ALOXE3, ALS2CL, AMHR2, ANGPTL6, ANKRD13D, ANO8, AP1AR, AP2A2, AP3M2, APBA3, AQP6, ARHGAP45, ARHGEF39, ASB6, ASCL5, ATP13A2, ATP2C2, ATP6V1B1, ATP6V1B2, ATP8B3, AZIN1, B3GNT3, BIK, BNIP3L, BRD3OS, BYSL, C11orf24, C11orf58, C19orf12, C19orf25, CALM3, CAMKV, CANT1, CAPN15, CAPNS1, CARD19, CASQ2, CBARP, CBLN3, CCDC200, CCDC57, CCDC61, CCDC74B, CCIN, CCT8, CD300A, CDC37, CDC42BPG, CDH23, CDK10, CDK12, CDK2AP1, CDK5R1, CDK5RAP1, CEBPG, CELF5, CFP, CHADL, CHRNB1, CIAO1, CIBAR2, CKAP2L, CLASRP, CLBA1, CLEC11A, CLTA, CMTM8, CNNM1, COL18A1, COL5A3, COQ10A, CPLX4, CPNE9, CPSF4L, CREBBP, CRELD2, CRIP1, CRLF1, CRYBA1, CSTB, CTSB, CUL9, DBF4B, DDHD1, DDX23, DDX24, DENND6B, DIPK2B, DLST, DNAI1, DNAJB13, DNAJC5, DRC7, DUS1L, EIF2B1, EIF2B5, ELFN1, ELFN2, EML3, ENTR1, EPHA10, ERCC2, ERF, ERVV-2, EXOSC4, FADS3, FAM171A2, FAM187A, FBP2, FBXO44, FCGR2A, FER1L5, FERMT3, FOXK2, FOXRED2, FSD2, FTCD, GABARAP, GALK1, GAMT, GAS6, GATD1, GATD3, GBGT1, GDF1, GEMIN7, GET4, GGA3, GIPC1, GPR132, GPR143, GPR20, GPX3, GRAMD2A, GRIN2C, GSE1, GTSE1, H1-6, H2AC15, H2BC12, H4C12, H4C4, HABP4, HCLS1, HCN2, HDGFL2, HMCES, HPCAL1, HPD, HRH3, HSBP1L1, HSPB1, HTRA3, ICAM3, IGDCC3, ILKAP, INSYN1, IQCE, IRF2BP1, IRF7, IRS1, IZUMO4, JAG2, JPH4, KCNG2, KCNK17, KCNN1, KDELR3, KDM2B, KDM4A, KIAA0513, KLHDC8B, KLHL30, KLK1, KLK14, KPNA6, LAX1, LDLR, LHX4, LLGL2, LPAR5, LRP3, LRRC27, LRRC73, LSM5, LTBP3, LTBP4, LYPD3, MAFA, MAL, MAP3K13, MAP3K19, MAP4K2, MAPK15, MAPK8IP1, MAPK9, MARK4, MCAT, MCM2, MCRIP2, MED6, MEIS3, MGAT5, MIGA2, MISP, MMP21, MMP25, MNAT1, MOB2, MORN1, MRPL21, MRPL28, MRPL34, MRPL36, MRPL58, MRPS10, MRPS23, MTG2, MUC8, MXRA8, MYCL, MYO15A, NAA20, NAA60, NANOS2, NCBP3, NCLN, NDUFAF8, NDUFS5, NDUFV1, NDUFV3, NECTIN2, NEURL1B, NFE2L1, NOXA1, NPAS1, NR4A1, NRDE2, NRTN, NSMF, NUBP2, ODC1, ODF2, ONECUT3, OPA3, ORM1, P2RX1, PAFAH1B3, PAK6, PALS1, PARD6G, PCDH12, PCGF2, PCNX1, PCSK4, PDE6A, PDIA2, PEDS1, PFKM, PHF7, PI4K2A, PITPNA, PITPNM2, PKDREJ, PLAGL2, PLEKHF1, PLEKHG5, PLEKHH3, PLEKHN1, PLEKHO2, PLIN3, PMPCA, PMPCB, PNPLA7, POLN, POU2F3, POU3F1, PPP1R16B, PPP1R9B, PPP6R2, PRDM16, PRDX2, PRKAR1A, PRPF3, PRR29, PRRT4, PSMA7, PSMD12, PTPN1, PTPRS, PTPRU, RABIF, RALGDS, RALGPS1, RASGRP4, RBFOX3, RC3H1, REC114, RECK, RELL2, REM2, RGS10, RHBDL1, RHEBL1, RHOD, RIC3, RICTOR, RNF207, RNF223, RPL13, RPS6KL1, RRP1B, RSPH10B2, RTN4RL2, RTRAF, RUNDC3A, RUVBL2, RXFP4, S100B, S1PR4, SAMM50, SAPCD2, SARNP, SART3, SAYSD1, SCARF1, SCLY, SEMA4D, SERAC1, SETX, SGSH, SH3TC1, SHC2, SHKBP1, SIRT6, SKAP1, SLC22A12, SLC22A31, SLC25A45, SLC26A11, SLC28A1, SLC29A3, SLC29A4, SLC43A2, SLC6A3, SLC8A2, SMARCD1, SMC1B, SMIM1, SNRPD2, SPACA9, SPATA20, SPHK1, SPMIP4, SPPL2B, SSBP4, STAB1, STAT5A, STK11, STXBP1, SUGP1, SUMO3, SYT2, SYT3, TAB1, TACC3, TACO1, TANGO2, TEKTIP1, TENM3, TIGAR, TIMM50, TMCO2, TMEM141, TMEM161A, TMEM191C, TMEM45B, TMEM63B, TMEM88, TMUB1, TNFAIP2, TOB2, TOLLIP, TOR1A, TOR4A, TRABD, TRAF7, TRIM25, TRIOBP, TRIP10, TSPAN4, TUBG2, TUBGCP6, UBAC1, UBE2I, UBE2V1, UHRF1, UNC5B, USB1, USHBP1, UVSSA, VAPB, VGF, VMA22, WNT7B, WRAP53, YBX1, YBX2, ZAN, ZBTB3, ZBTB32, ZBTB4, ZC3H12B, ZC3H12C, ZC3H3, ZDHHC11, ZDHHC11B, ZFYVE28, ZMYM1, ZNF296, ZNF30, ZNF346, ZNF469, ZNF483, ZNF526, ZNF554, ZNF696, ZNF776, ZNF780B, ZNF791, ZP1
